Paper: PMC9953153
Gene lists read by software from the paper's tables and supplementary files (Rummagene). Names were converted to human gene symbols, whatever the organism studied; row order is not kept.

Column: biomolecules-13-00279.nxml--Gene_Name
Caption: three groups depending on their involvement in embryo implantation, endometrial receptivity, and embryo development (**Table 1**)  Proteins differentially enriched in the E2P4 receptive group EVs related to implantation successEmbryo implantationCDH5HSPG2KIF5CEIF4EFSTL1ITGA2BAASDHPPTEndometrial receptivityACE2PDIA3PLATSLC6A6TSPAN6DNAJB1LUC7L3INHBBEmbryo developmentFUCA1LDHA
Genes (17): AASDHPPT, ACE2, CDH5, DNAJB1, EIF4E, FSTL1, FUCA1, HSPG2, INHBB, ITGA2B, KIF5C, LDHA, LUC7L3, PDIA3, PLAT, SLC6A6, TSPAN6
